Paper: PMC11869319
Gene lists read by software from the paper's tables and supplementary files (Rummagene). Names were converted to human gene symbols, whatever the organism studied; row order is not kept.

Column: v1.xml-Table_1-Gene_expression
Genes (5): ESR1 FGFR1 FGFR2 IGF1R SLMAP
